Paper: PMC5239802
Gene lists read by software from the paper's tables and supplementary files (Rummagene). Names were converted to human gene symbols, whatever the organism studied; row order is not kept.

Column: 109_2016_Article_1466.nxml--Symbol
Genes (37): AZU1 BCL6 CAT CD177 CEACAM1 CEBPA CEBPB CLEC1B CREBBP CTSD CXCR4 FPR1 GATA3 GCA GNLY HCLS1 HIF1A IFNGR2 IL10 ITGB1 KLRB1 KLRC2 KLRD1 LTA4H LTF MPO NCF2 PGLYRP1 PLSCR1 PTPN22 PTPRC S100P SLC30A1 ZCCHC2 ZEB1 ZNF671 ZNF839
